Source: Rummagene, which extracts columns of genes from supplementary tables. Genes are given as human symbols even where the study used another organism, and not in the table's order.

Genes (5): APOC1, APOC2, APOE, DHCR24, MYLIP
Column: 13073_2020_808_MOESM1_ESM.xlsx-Table_S4-Gene_1
Caption: The EWAS discovery sample comprised **1**  Additional file 1: Table S1: Sample demographic information for the discovery and replication samples and the individual APOE genotype groups within the discovery sample. Table S2. Differentially methylated positions (DMPs) showing replicated association with APOE ε4 vs. ε2 carrier status and sensitivity analyses results. Table S3. Pairwise comparison of DNA methylation levels between APOE genotypes for each of the 20 CpGs identified as being a DMP in the meta-analysis of the discovery and replication samples. Table S4. Gene ontology (GO) terms showing significant enrichment (P ≤ 2.21 × 10−6) for the CpG sites identified as showing suggestive (P ≤ 1 × 10−5) association with APOE ε4 vs. ε2 carrier status through DMP analysis or which contributed to a significant DMR. Table S5. Assessment of total, HDL or non-HDL cholesterol as potential mediators of APOE ε4 vs. ε2 carrier status on methylation. Table S6. meQTLs for the APOE ε4 vs. ε2-associated DMPs and DMR sites. Table S7. meQTLs for APOE ε4 vs. ε2-associated DMPs and DMR sites grouped by genomic region. Table S8. GWAS catalogue entries for the meQTLs associated with the APOE ε4 vs. ε2-associated DMPs and DMR sites

Genes (5): APOC1, APOC2, APOE, LDLR, SQLE
Column: 13073_2020_808_MOESM1_ESM.xlsx-Table_S4-Gene_2

Genes (6): ABCG1, APOC2, APOE, LDLR, SQLE, SREBF2
Column: 13073_2020_808_MOESM1_ESM.xlsx-Table_S4-Gene_3

Genes (6): ABCG1, APOE, KCNN4, LDLR, SQLE, SREBF2
Column: 13073_2020_808_MOESM1_ESM.xlsx-Table_S4-Gene_4

Genes (6): ABCG1, APOC1, APOE, BCL3, LDLR, NECTIN2
Column: 13073_2020_808_MOESM1_ESM.xlsx-Table_S5-Gene; 13073_2020_Article_808.nxml--Gene_symbol

Paper: PMC7784364
